Paper: PMC2748394
Source: Rummagene, which extracts columns of genes from supplementary tables. Genes are given as human symbols even where the study used another organism, and not in the table's order.

Column: v1.xml-Table_1-Gene
Genes (8): MMP11 MMP14 MMP2 MMP24 MMP26 MMP27 MMP28 MMP8
